Source: Rummagene, which extracts columns of genes from supplementary tables. Genes are given as human symbols even where the study used another organism, and not in the table's order.

Genes (7): B2M, MLH1, TDG, UNG, HPRT1, RPL13A, MECP2
Column: metabolites-13-00698.pdf-0-Unnamed_0

Paper: PMC10302852
